Paper: PMC11193292
Source: Rummagene, which extracts columns of genes from supplementary tables. Genes are given as human symbols even where the study used another organism, and not in the table's order.

Column: 12951_2024_2636_MOESM2_ESM.xlsx-Sheet1-Supplementary_table_1_The_primer_sequences_used_for_RT-PCR_analysis
Genes (5): COL1A1, COL3A1, FAP, IL6, S100A4
